Paper: PMC13530976
Gene lists read by software from the paper's tables and supplementary files (Rummagene). Names were converted to human gene symbols, whatever the organism studied; row order is not kept.

Column: v1.xml-TABLE_1-S_No
Genes (8): C2 C3 C4A C5 C6 C7 C9 TBL1XR1

Column: DataSheet1.docx-1-S_no; DataSheet1.docx-2-S_no; DataSheet1.docx-3-S_no
Genes (13): BBS9 C12orf57 C2 C3 C4A C5 C6 C7 C9 NUCLEOLIN PLAC8 SUPT20H TBL1XR1

Column: DataSheet1.docx-4-Target_Protein
Genes (10): AXL EGFR FGFR2 KIT MET NTRK1 NTRK2 NTRK3 RET ROS1
